Paper: PMC13653550
Gene lists read by software from the paper's tables and supplementary files (Rummagene). Names were converted to human gene symbols, whatever the organism studied; row order is not kept.

Column: v1.xml-Table_1-Gene
Genes (8): PSAT1 GPX4 PRKAA2 NCF2 ULK1 ASNS HIF1A GAPDH
